Gene lists read by software from the paper's tables and supplementary files (Rummagene). Names were converted to human gene symbols, whatever the organism studied; row order is not kept.

Genes (15): OTOF, POU3F4, MYO15A, PTEN, GSDME, ACTG1, PCDH15, MITF, MYO7A, PAX3, TMPRSS3, GJB2, MPZL2, SLC26A4, SOX10
Column: 41598_2025_Article_18038.nxml-Table_3-Gene

Paper: PMC12464309
